Paper: PMC5748488
Source: Rummagene, which extracts columns of genes from supplementary tables. Genes are given as human symbols even where the study used another organism, and not in the table's order.

Column: MOL2-12-89.nxml--Host_gene_symbol; MOL2-12-89-s002.xlsx-S5-Table_S5_The_24-ribosome_gene_prognostic_classifier_and_the_1-D_DDg-derived_characteristics_used_in_validation_analysis
Caption: as multigene prognostic HCC biomarkers. Based on the previous steps of the workflow (Fig. S**2**)  Pro‐oncogenic ribosomal genes of the 24‐gene HCC prognostic classifierRPL9RPL12RPL26RPL37RPL31RPL41RPL30RPS9RPS15ARPS25RPS11RPS4XRPL19RPL32RPS5RPL34RPL3RPL36RPS2RPL15RPS13RPL18ARPS12RPL17
Genes (24): RPL31, RPS2, RPL18A, RPS25, RPS4X, RPL17, RPL41, RPL37, RPS12, RPL3, RPS15A, RPS11, RPS5, RPL26, RPL15, RPL12, RPL34, RPL19, RPL30, RPL36, RPS13, RPS9, RPL9, RPL32

Column: MOL2-12-89-s002.xlsx-S3-Table_S3_GO_term_Translational_elongation_genes_and_their_prognostic_characteristics_in_Singapore_dataset
Caption: Singapore and the Liver Cancer Institute (LCI) cohorts are presented in Tables 1 and **S1**  Table S1. The flow of HCC patients and variables used in the present study. Table S2. Checklist of REMARK guidelines in the present study. Table S3. GO term ‘Translational elongation’ genes and their prognostic characteristics in Singapore dataset. Table S4. GO term ‘Translational elongation’ genes and their prognostic characteristics in LCI dataset. Table S5. The 24‐ribosome gene prognostic classifier and the 1‐D DDg‐derived characteristics used in validation analysis. Table S6. 41‐gene prognostic signature defined by the cell cycle genes differentiating PT and AT samples. Data include Illumina and Affymetrix microarray probes annotation support. Table S7. Clinical phenotypes associated with the RGC clinical subgroups in PT. Table S8. The common differentially expressed genes between HRT and LRT prognostic subgroups derived by the RGC in PT. Table S9. Common differentially expressed genes between HRA and LRA prognostic subgroups derived by the RGC in AT. Table S10. Unique overlaps of ChIP‐seq binding regions with gene proximal promoters in various gene sets. Table S11. Literature support of the selected genes involved in endosome functions. Table S12. Common differentially expressed genes in HR RGC prognostic subgroups in both PT and AT. Table S13. Oligoprimers used for quantitative RT‐PCR validation of the selected genes  Click here for additional data file
Genes (42): RPS12, RPS29, RPS13, RPL31, RPL18A, RPS3A, HNRNPH2, RPL37A, RPL32, RPL19, RPL35A, RPL6, RPL34, RPL41, RPS2, RPL17, RPL9, RPS21, RPL3, RPS9, RPS25, RPL8, RPL18, RPL15, RPS5, EEF1B2, RPS15A, RPL7, RPL12, RPL37, RPL30, RPS27, RPL39, RPS11, RPS4X, RPL26, RPL22, EEF1A1, RPS6, RPL13A, RPL36, RPS3

Column: MOL2-12-89-s002.xlsx-S4-Table_S4_GO_term_Translational_elongation_genes_and_their_prognostic_characteristics_in_LCI_dataset
Genes (56): RPL32, RPL3, RPS15A, RPS20, RPSA, RPS18, RPS23, EEF2, RPS3A, EEF1A1, RPL24, RPL18, RPL27, RPL37A, RPL27A, RPL7, RPL39, RPS17, RPL5, RPL4, RPL7A, RPL30, RPS25, RPS2, RPL13, RPLP2, RPL35, RPL23, RPL8, RPL35A, RPL26, RPS28, RPL36A, RPL6, RPL15, RPL13A, RPS7, RPS3, TRNAU1AP, RPL12, RPS27A, RPL10A, RPS21, RPL17, RPS14, RPS6, RPS27, RPS12, RPL38, RPL22, RPS29, RPL31, RPL41, RPL36, EEF1G, RPL37

Column: MOL2-12-89-s002.xlsx-S8-Table_S8_The_common_differentially_expressed_genes_between_HRT_and_LRT_prognostic_subgroups_derived_by_the_RGC_in_PT
Genes (536): GTF3C3, ADORA2B, MTSS1, WDR43, ANXA11, NCKAP1, ZNHIT6, RPLP0, APEX1, SSB, CLIP1, SGF29, ACP1, CTNNB1, IDH2, SEPHS2, RNF44, SMC3, VPS13C, IFNGR2, DNAJC10, METTL5, CACYBP, USP34, RPL39, FXR1, KIF5B, ARL5A, PUM1, YAP1, RANBP1, STARD7, TF, RNF38, RYK, DUSP11, KIF2A, ENTPD5, NUP160, PRMT2, CSNK2A2, EIF4G2, TPRKB, PPWD1, NDUFS7, ATP1B3, PPP3CB, DLG5, IMPDH2, UBXN1, TIAL1, TCEA2, SERPINF1, APOL3, NFIB, SEC23IP, RPL35A, MINPP1, ASNSD1, DHRS1, ALDH1A1, ACSL1, SDC4, ACO1, ATG4B, AQP8, SF3B1, AHCYL1, MORF4L1, AKT1, ARID5B, PUM3, COL5A3, SLC17A4, TIMM23, MTHFS, RPS14, ADSS2, RPS27A, SHQ1, TANK, SLK, RPL8, NDUFV2, CDC123, FAIM, ERCC1, MTHFD2, SLC10A1, C1RL, F9, MYC, RRAGD, VPS26A, CLCN7, ROR1, MAPK1, DUSP22, PSMD12, IARS1, LEF1, TUBB6, TMEM185B, DAPK2, PPP2R3C, PPM1B, TRIM24, ITPK1, SLC25A11, FGGY, RPL23, RPL36A, PON2, ARPC3, SEC11A, ADD3, RPS8, SLC39A6, TTC27, RPL29, PSMD6, PPARA, PTPN2, NAGLU, MTX2, FAU, BIRC3, SLC38A3, CKAP2, RPAP3, PIK3C2A, FGB, EIF3F, MTTP, STARD8, RSL24D1, CAPN7, HMGCS2, MOB1A, ETNK1, AGXT, CDK8, DAO, HLX, RPL24, CBFB, RPS6, RELN, SPSB1, WDR12, POLR2E, DBT, ALDOB, HDAC4, EEF1B2, ATP5IF1, RPS7, CFB, IGF1, DIP2A, ECHDC2, PLCL2, GREB1, QTRT2, CLP1, SLC15A1, ADAM10, UGP2, KATNA1, NUP37, BHMT2, SACS, BPHL, ADNP, MAPRE1, PDCD2, ANKRD11, DUSP3, HNRNPK, SLC38A7, AMD1, HMBS, OGDH, BTF3, SDS, DDX50, MID1, IPO7, RPL10A, MNS1, MAD2L1BP, TOX3, PDE8A, CTSC, NFKBIB, ELF1, ABCA6, RPL38, TMEM106C, G3BP1, DPH5, SNX5, HP, SEH1L, GJB1, RPL7A, TSEN2, LONP2, GSTA1, GHR, ACADS, IGBP1, GCSH, DHX9, GMPS, IPO13, SHMT1, TM4SF4, EPHX1, B3GALNT1, APOE, OAT, XPOT, CCDC6, CCT6A, DDX18, RAN, MYO1B, DYNLL1, RBM7, CYBA, RPS6KA3, ZMYND8, MBD4, ORM1, AZIN1, G3BP2, TRIP12, COPB2, RPS3, DPAGT1, MFF, NCBP2, EEF1G, CS, PGRMC1, TEX264, ACSL3, PLEKHB1, ACTL6A, RPL27, APOC1, AIFM1, LMCD1, CAPRIN1, RPL22, BCCIP, REPS2, APOC2, TTYH1, TCP1, RRP15, TTR, PWP1, NFIC, RBMS1, TNPO1, MRS2, RSL1D1, HAGH, TFB2M, SERPINC1, RPS24, AACS, AASDHPPT, RPS29, HAT1, C9, PFKFB1, TFR2, RPS21, CTTN, RBMX, RPL13A, PIGV, RPL13, WDR1, FGA, SSBP3, ANAPC1, RHOBTB1, HDAC2, FABP5, SINHCAF, SEC61G, CDK7, LGR5, FH, CPOX, IFT38, THAP11, CFH, UBE2E3, PRRG4, BLZF1, MRPL11, RIDA, NSA2, METAP1, DIO1, PARVB, DYNC1I2, NIP7, YME1L1, ZFP36L2, ABCF2, RPS3A, TOMM20, ENC1, BUB3, PHACTR2, PEBP1, ECD, BCLAF1, NFU1, XRCC5, TMEM109, LDLRAP1, RPL4, DVL3, SLC46A3, HAO2, PER3, ASXL2, KIF1B, MINDY1, MAP3K7, RUVBL1, HNRNPA0, RPS17, ZNRD2, PHYH, ETNPPL, SAA4, EHD4, STX7, STMN1, NACA, MFAP2, ALDH6A1, GBA3, RPL37A, EIF1B, FRAS1, ARNT, SCN9A, RBM3, LAMP1, RPSA, UFC1, NDUFS2, TRMT112, MAP4K4, PIPOX, RPL23A, NRP1, FBXO21, TMT1A, ATG4A, ARF4, ITGA2, PXMP4, AGL, LRRC2, VTN, RPS18, HSPD1, ACACB, FKBP10, NAP1L1, DDX21, NFKBIA, PTGDR2, ARG1, RAB26, YWHAZ, BZW2, MOB4, DECR1, APBB3, F8A1, NUCLEOLIN, KDM8, CLN3, ILF3, NFYB, TGFBR2, GSK3B, MYO18A, DEPDC5, TRIP10, AKR1D1, KCMF1, MEST, MIA3, BBS10, NPM3, TTPAL, B4GALT1, TBCD, IFT52, RPL6, GFOD2, CD2AP, TOP2B, TAF1D, COA4, MARCKS, TSPAN5, TAPBP, VPS54, LBR, TIMM9, PDLIM1, APOC3, PDE4D, DKK1, HNRNPA1, HSPA8, LIPT1, PCNP, PLTP, SUOX, EEF1A1, LIMS1, HAO1, ECI2, EIF4B, TMEM43, ARMC8, SYNCRIP, RPL28, MMUT, VRK2, APOB, MAGT1, CCT2, RBM12, KARS1, YEATS4, ARID4B, EIF3L, ADSL, CLIC1, GSTA3, LETMD1, PRMT1, SLC48A1, ZBTB35, CSNK2A1, ITPRID2, KNG1, ITIH1, MSH3, UBE2E1, KRT20, SNU13, ZC3H15, TBP, CHORDC1, FKBP1A, SRR, VRK3, PHLDA1, LPIN2, ACTG1, WDR74, HRG, MYH14, RPL27A, EMG1, SUMO2, ARAF, PPFIBP1, CLNS1A, MRPS27, LCMT1, GLRX3, PGM3, FERMT1, DHRS4, CAPN3, NEDD9, PTTG1IP, RPS15, MRPL3, PSMC1, ATF2, EIF3H, SLC31A1, RCN2, FAH, DHTKD1, ENOSF1, JMJD1C, RNF216, ALDH7A1, GYG1, SCAF8, POLR2D, GPN1, SPTLC1, DDAH1, EGFR, NET1, SLC25A20, TMBIM6, NOLC1, MRE11, PPA2, PTPRG, NME1-NME2, ALCAM, MAP3K5, GNL3, MOCS1, THOC7, NHP2, CKLF, PPA1, GART, ITGB1BP1, DDB1, DNAJC12, CEBPB, CCT7

Column: MOL2-12-89-s002.xlsx-S9-Table_S9_Common_differentially_expressed_genes_between_HRA_and_LRA_prognostic_subgroups_derived_by_the_RGC_in_AT
Genes (1443): OSBPL10, NBN, ZNF518A, PLEKHF2, ANP32B, GCDH, FERMT2, SERPINA10, TLE3, P4HA2, EIF3L, MOB4, TSG101, IMMT, ASPH, ELMO2, SCRN1, KDM8, IDS, RSL1D1, PCYOX1, CHRNA4, TMEM168, U2AF1, MAPKAPK5, PIM2, ABCG5, IVNS1ABP, TIMM9, BCR, RNF128, SLC25A36, PARP8, STAP2, ITGB1, BTBD3, IGFALS, FUT4, DYNLT1, RALY, NME7, TACC1, GPER1, CUL4B, SSB, ANAPC10, HAT1, RO60, RBBP9, ZNF76, HNRNPA0, MTMR6, CHMP5, SLC7A1, CRLF3, RPL6, RFC4, PLVAP, SNX7, ACSL5, PANK2, OLFM1, WASHC5, HSP90AB1, TOR1AIP1, RAD51C, PLP2, RPL31, RPP14, PALLD, TSPAN3, MED7, VNN2, WDR26, RAN, CCND2, ITGAE, MANBA, GTF2H1, ZSWIM8, COLQ, PARP6, CPA4, TTC17, SP3, DUS1L, RABGGTA, ENPEP, CLNS1A, SEC61G, KCNMA1, LTA4H, PFN1, APOL2, C1QBP, S100A4, TINF2, ALDH6A1, SEC14L2, MFSD1, POLE, DNAJC9, RDH11, MAP4K4, BAZ1B, RUNDC3B, ACACB, HSPH1, CD9, GALK2, RPL37, YEATS2, DSE, RHOC, ANXA1, WDR1, SMR3B, LAMP2, GGA1, ZNF143, GTF2H4, WDR47, RPL8, RBMX, CAPN3, CSNK1D, SKIC3, HYAL1, NOLC1, SLC16A10, SHC1, NGRN, PPM1D, HAO1, STMN1, CAV1, WWOX, PELI1, LIPG, PSMD10, GPC4, XPO1, POLR3K, RPS6KB2, RPS17, PPP1CB, RPS11, EIF3K, MAOA, UPF2, SNTB2, ARMCX2, CPVL, RPS3, TCP1, PDCD10, RBBP7, PTPRK, SRI, TRIP4, CUEDC2, DERL1, CTR9, PLCB1, PBX2, CYP2C8, BEX4, NSA2, RPL26, ROGDI, GDF15, DNAJC28, POU2AF1, CSRP2, DUSP22, THBS1, TMEM165, ZNHIT6, PODXL, SNRNP70, CSHL1, IGFBP2, PEBP1, IL27RA, NID1, BCL10, ALOX5AP, HMGB2, EEF1B2, ALDOA, TRMT61A, UBE2D3, APPL2, PCM1, CD53, SNU13, QKI, PEX11A, BMPR2, RTN1, NPTN, RPL38, SINHCAF, NME2, GRB14, CD69, AKAP7, COPS6, PIK3CB, MAFG, SOAT1, VARS1, AFG3L2, ABCA5, RPL19, MOAP1, ARFGAP2, ENPP4, LDOC1, ECHDC2, PRPF8, HNRNPR, PARP3, GCGR, VPS28, SPHK2, HGFAC, ADD3, HLA-DPA1, PANX1, SYNJ2BP, CFLAR, SLC25A13, TCF7L2, CEP68, TNPO1, BLCAP, SNAP23, PIBF1, MATR3, DYNLRB1, PSMD4, MCUB, NUP62, EXOSC10, ZER1, ZNF207, PRR5, FARP2, ZBTB20, ELOVL1, CRY2, PCSK6, ACTR10, STAG2, CXCL12, RAMP1, BHMT2, RNASE1, IFT52, RBM7, CCSER2, CCT8, TUBB, ZNF200, MAP1LC3B, MFAP1, ZNF106, HSD17B3, SAP30, CUX2, NUDT21, FABP5, LAMB1, SLC25A24, DLC1, ENSA, IGBP1, FAM13A, UPF3A, E2F1, IL17RC, YBX1, UGT2B28, MRPL9, TAPT1, IL7R, HNRNPH2, STEAP3, APIP, HAGH, KIF5B, BRF1, POLD3, HLA-DQA1, MST1, FILIP1L, ARIH1, GPD1, ITSN1, CCT7, SOCS3, CD93, CPOX, RAB26, GRN, HDGFL3, CRYAB, CPD, GFPT1, HNRNPA1, NUDT2, RFXANK, EIF4A3, AFM, HDAC6, CAMK2B, RPS9, LBH, HEXB, CHRD, CPTP, PDGFRA, SLC34A1, DAD1, CD2BP2, MAGT1, ENDOD1, CKLF, RNF123, R3HDM2, FXYD1, LITAF, ACAP2, OGFR, ACTG1, RBBP4, ARMCX3, RNH1, QRICH1, GLS, ARMCX6, SEPHS1, CC2D1A, TMX1, SMARCA2, VBP1, ACOT9, SMNDC1, ITIH1, HNRNPAB, TRIM32, VIL1, MAGED2, SNRPN, DOK4, RPS12, EFEMP1, CDO1, TUBA1B, FOCAD, TEX10, ITPK1, EIF3H, RPS3A, SERPINB9, CXCL6, SLC45A2, PEX5, TRAPPC3, RPL35A, CNIH4, SSR1, PCBP2, SASH1, SOX4, ABCA8, SYF2, KLF10, SNRNP27, ZEB2, RPL34, PABPN1, OSTM1, SOD3, CASP4, GPR137B, MAPK9, CALCRL, PLD1, PRODH2, RPL10A, MASP1, PKLR, SLC28A1, UTP18, EFCAB6, EIF4ENIF1, GSTZ1, ARL8B, USP16, DNM1L, ALDH5A1, TMPRSS6, RPS25, KLKB1, RPL23A, SH3BGRL, DBT, NRP1, CSGALNACT1, TJP1, CDK2AP1, LRRC42, TK2, ATF5, SNX5, ADGRL4, SLC25A22, RPS27A, MED28, PER3, ADH1B, ENTPD5, CXCL8, SCAF8, PTMS, ALDH7A1, RPS16, DCK, CRYZ, SUSD6, CDV3, TMEM109, RRAGD, DDX3X, SLC25A11, B4GALT4, DYNC2LI1, SH3GLB1, TAGLN2, SWAP70, KPNA2, SMO, CD24, RBX1, NCBP2, POLR2G, SUB1, NTS, RAB20, DEGS1, RPL36AL, SLC2A2, LAMA4, TTC38, SRP72, TMBIM6, RPL12, CEP164, ABCC3, COL15A1, TRPV1, BEX3, TULP4, COPS8, FAIM, PAFAH1B1, PRMT1, SRGN, CYP4F12, RPS24, GBA1, RPSA, NSF, ADGRA3, TXN, PTTG1IP, SSR2, CIAO3, NUP160, CD58, HSF2, AKAP11, TCEAL4, IFT38, AP2B1, MPST, PPIH, SLC17A9, RER1, TBL1X, RBKS, PPIA, WAC, BBX, MARCKS, PLSCR1, RPF1, PSEN1, APEX1, SYNCRIP, CYP1A2, RACGAP1, UCK2, BMI1, DPYSL2, ABHD6, SMAGP, RECQL5, GMNN, GTF2E1, DPYS, MACROH2A1, UQCC1, RPL23, ZNF217, RBPMS, NIPBL, RPAP3, GPC3, AKR1D1, NOP10, NUCLEOLIN, THYN1, UBE2G1, RPL15, FGGY, CHMP1B, CLIC4, HSP90AA1, SLC43A1, RPL7, GYPC, RPS4X, JCHAIN, PPP4R1, ACSF2, ITGB1BP1, CCDC91, CSTF2T, NOL4, CHMP2B, F7, CTNNAL1, DDX5, GTF2A2, BTG2, PGLS, TMF1, MYLIP, SPRY1, RPS6, ASGR2, ADAM10, CAP2, TAF12, HSD17B12, NONO, PDE4D, ABAT, UTP14C, BOP1, HMGN2, SLC38A6, CXCL1, RPL9, SYPL1, FNIP1, SLC38A7, PSMA1, SUOX, GYG1, PLAUR, ACSM2A, ZNF7, OVGP1, TUBA1C, HSPB2, RTL8C, SPATS2, ENPP1, BCAS2, DGAT1, PTPN2, MAT1A, RALB, WASF2, MDFIC, ENOPH1, MAPK1, CTSC, YES1, MMD, TSC22D1, MSRB1, ENAH, CDKN3, RAE1, TMEM63A, EIF2B2, SNRPB, YME1L1, CNOT4, CD34, ZFP36L2, ACP2, ORAI3, TREH, UBA3, SIL1, TPMT, AFG2B, SYK, GNPDA1, NDRG2, MYL6, EIF1, PTPN12, NEU1, SLC19A3, NCKAP1, IPO7, A1CF, CRNKL1, SMC3, TCEA2, ADRA1A, CSNK2A1, EDNRB, ITIH4, SLC38A1, CD74, DDX50, TMEM53, STXBP6, LCMT1, ADH1A, ACTL6A, BTF3, SET, RPL36, SYNJ2, RPS7, CSE1L, MAD2L1, NACA, ATP1A1, TPP1, MTREX, CYRIB, FAM47E, TPRKB, RPS15, PROC, CANT1, CANX, SNRPD1, SLK, HPN, ATP6AP2, RBBP8, DTX2, RPL24, POLR2B, PABPC3, ANGPTL2, BTG3, PDGFC, EIF4G2, AHNAK, NEIL1, PTDSS2, UBE2Z, TMSB10, PNMA1, IARS1, RNF141, PDGFD, TIMP2, CXCR4, C1GALT1C1, ENPP2, SLC25A4, TM9SF1, TNS2, BHMT, PGK1, AURKAIP1, RPS21, NAA60, CCDC25, ARNT, CLIC1, LAMA2, SNAI2, SLC25A20, NOL7, EEF1A1, UCHL1, GPR137, CPPED1, ASCC3, HBEGF, ARID5B, AP1S2, ANXA5, RBM3, VPS35, SULT1A1, SMS, PPP1R8, GNG11, SDF4, FAAH, LRP10, SMYD3, RAC1, RPL7A, DNAJB12, TMT1A, FAHD2A, ACTB, RPS14, TOP2B, CLDND1, OLFML2B, HAS1, TEK, CAPRIN1, SLC12A2, CYBA, GOLPH3L, CTNNB1, SKIC2, SEC14L4, ZDHHC13, ANXA2, ACADM, COL18A1, GCNT2, LHFPL6, MTMR3, STX8, OPN3, PNPLA3, ECHS1, RANBP1, FTH1, QSOX1, YPEL5, SAMSN1, VTCN1, PFKFB3, VPS26A, COPS2, AGPAT2, MATN2, ARPC3, DCTN2, FUBP1, PIGF, MKKS, NUBPL, MTTP, NINL, ARF4, CNOT6, BLVRB, EVI2A, F9, LECT2, FEM1B, PRKCH, RPL17, PWP1, GPT, ASXL2, TM6SF1, LHPP, CTCF, H3-3A, SUMO2, MCTS1, EPRS1, NEMP1, RYK, RARB, FEZ2, DACT1, HSDL2, TSC22D3, CKAP5, RRAGA, HSPA4, EMG1, MYC, TSEN34, KDELR3, POLH, STK26, ACLY, HSD17B7, MGMT, FCGR2A, IFT74, PON1, TAF7, RPL29, GFOD2, PELI2, SCAMP1, RPL30, GEM, NUCB1, TMEM185B, MVK, TMSB4X, JTB, AMD1, ID3, RIDA, CYP4A11, DOCK2, SS18L1, CHRNB1, MORF4L1, SKAP2, SLCO1B3, NFU1, NUP205, EVI5, H2AZ1, ASL, COBLL1, IL33, SORD, DR1, RBP4, CYBRD1, EML1, ATP6V0E1, DCUN1D4, ATP5ME, HMGA1, SEC11A, CASD1, MRPL11, ETF1, H2AZ2, NADK, COG5, MRPL48, GNPTAB, KPNA3, TPT1, TCF20, IBTK, PROZ, IER5, RALA, ITGB3BP, PCYT2, LEPROTL1, POLR3C, GCLC, RBM26, DNAJB6, SEMA5A, FGL2, S1PR1, PTBP3, ELOC, SEC23IP, PIK3R1, SLC39A6, AHSA1, EEF1E1, PXMP4, ILF3, ACSL1, TTR, SSBP1, KBTBD4, UXT, LSM7, NHP2, LIMA1, ALDH4A1, CSTB, UBA2, HLA-DRA, GABARAPL2, ASMTL, LXN, SLC6A12, TACSTD2, GNG12, RELN, MPZL1, STK39, FAU, ENTPD1, VCL, CDC42SE1, BNIP3, EIF3G, IGFBP4, GLIPR1, TLE4, MAPRE1, HOPX, TSPAN7, RFNG, KANK2, CCN2, RECQL, VAMP5, MAP2K3, TRIM25, CLEC7A, SRP14, ABHD11, HMGCL, UVRAG, PRKCZ, EIF2AK3, CNOT8, SSH1, CYFIP1, PAPSS1, ITM2C, DCTN3, NRXN2, VDAC1, RAB28, EIF3M, RPL27A, MOB1A, CLDN7, ZFC3H1, CBS, BARD1, YWHAQ, ARPC1B, RNF38, RPL21, F13A1, MGP, PSMD12, THAP7, KCTD14, IQGAP1, DYNLL1, IRAK1, NECTIN3, SERPINB1, SMAP1, RIPK2, MTHFD2, HSD17B4, ECD, CRTAP, CD59, REXO2, CCDC28A, DGCR6L, RPL3, DDX21, STAM, IGFBP7, FOXA2, NIPA2, SF3B1, EIF1B, CCL2, CD86, PRICKLE4, ASAP1, WTAP, TBL1XR1, VEGFC, EFCAB14, PJA1, GJA1, RAD9A, MPHOSPH6, SULT1C2, HMGN1, C9, OGT, TOMM20, DUSP11, VOPP1, HABP2, ITPR1, JAK1, CKS1B, TUBB6, MFAP3, STX17, SLC2A4RG, FBXO17, NUP54, TRAPPC4, MSH3, LYRM1, RAB32, DAP3, CLDN10, SAE1, UBE2A, RAB40B, ZNF692, SLC10A1, FNTA, HSPA8, EP300, S100A13, KAT8, KLF4, FKBP1A, ACAD10, PSMC4, PPP2R1B, HSF4, BSDC1, KCNH6, IL15RA, DAZAP2, AR, SEC23B, TM2D1, NFX1, NAT2, SPTLC1, COLEC11, CAT, CRIM1, PPA1, MYO1B, APP, NTHL1, DHCR24, SEH1L, TPM4, XPOT, SNRK, LIME1, DMD, ADSS2, PRRG4, PTP4A3, JPT1, ABHD14A, SF3B5, SLC20A2, CGRRF1, EIF3F, ARHGDIG, HAAO, GOLGA7, GTPBP4, NTAQ1, TPM1, BCOR, VRK1, CCS, APOLD1, ALDH1A3, PA2G4, ITGB5, CREBZF, COX7C, TIMP3, RPE, CPB2, RPL22, METAP2, AKR1B1, FTCD, SCNM1, CD163, IQGAP2, ATP6V0E2, HMGN4, ST3GAL6, SPANXA1, CSNK1A1, CHN2, FXYD2, SERP1, RPL37A, RPS10, STX3, NOL11, BUB3, RNF19B, THAP12, DOCK9, ADNP, PSMD9, GRK2, BZW2, LDHB, ARHGAP12, MARCKSL1, COPS3, PLEKHB2, TGFBR2, TRMT112, BCLAF1, PDE4B, PDE1A, ALDH8A1, TAF1D, GMFB, ASPSCR1, ITM2A, MAP4K3, MYO18A, SHLD2, PGRMC2, SLC25A38, CCT3, CD151, TXN2, TRAM1, DCXR, RCN2, UFC1, TMPO, HIF1A, SOX9, DUSP12, PILRB, ASF1A, AGXT, CALM2, TAF2, PCNP, CCT6A, ALDH9A1, PPP1CC, RAD54L2, CLTA, MLH1, MAPK11, CIAO1, ARFGAP3, GNL3, ENO3, RASA1, MBD2, GLRX3, ZNF410, SIRT5, KIF2A, ERCC1, SNX3, TAF6L, CYP2E1, CYP3A4, KHDRBS1, UBE2E3, PER1, GCAT, ADSL, RPA1, FIBP, XPNPEP3, RAB33B, KDSR, ATP5F1D, TCF12, ALOX5, SULT2A1, YWHAZ, MTSS1, CCNG2, KIFBP, COMMD8, PPP2R3C, GMPS, SMURF1, FAM3C, SLC38A4, RPS26, UFSP2, DHX34, PECAM1, MOCS1, XRCC6, ARMCX1, ABT1, CKAP4, SDCBP, SGK1, ABCC4, LGMN, PCBP1, CAB39, SIGIRR, CD83, DSG2, EMCN, CALD1, PFDN5, TNFRSF11B, RPS2, ABHD10, SLC22A1, MMP7, MAP1B, NUP37, EXPH5, EMC9, STX6, BRD7, YWHAB, NFIC, RPL39L, AZIN1, TAX1BP3, VRK3, RASSF1, PEX16, RPS8, TUBA1A, DYRK1A, CAP1, CFAP74, TSPAN9, PSMB4, PRMT5, DHTKD1, PKIG, S100P, IK, CBFB, CAV2, STT3A, F2R, HAO2, C8A, NIBAN1, BCL2, COPS4, TOP3A, KATNA1, PPP2CB, FOLR2, LCAT, ATP2B1, AMT, GHR, SDHC, SERPINA5, SLC22A7, IAPP, OGDHL, LIPT1, RPS20, CD2AP, LAPTM4B, ZHX2, P2RX4, MYH14, PRPF31, DCN, TMEM147, SKIC8, PSME3, ARHGEF10L, VAMP3, COMMD10, TUT1, FLRT2, PFKFB1, DESI2, RPS27, PTGES3, TRMT5, PPP3CB, ODC1, MAX, HSPA2, MAEA, AGL, EIF3J, RPLP1, BOLA2, SPCS3, CCR2, ME2, NOS1AP, FXN, EPN1, GFRA1, ESRRG, CALU, RPL27, SRRM2, SEL1L3, NAP1L1, ATP1B3, PLPP1, SNRPG, UBE2N, KDM5B, RNF4, SON, LMO4, RETREG3, EEF1D, CDC123, RPL13A, NGDN, PPIE, VIM, EPAS1, ITGAV, PAH, RPS15A, GPNMB, RPL41, PDLIM3, PDCD2, SP2, NUP133, DHX15, KIFAP3, GAS2, NSMF, CS, MTDH, SNRNP40, CTSL, LIPA, ATG3, BABAM2, MCM6, PSMD2, UBE2E1, CERS4, SOCS5, TOLLIP, PRKAG2, ILF2, ACKR1, BMPR1A, RPS5, GSN, PRNP, SPG7, FPGS, GPN1, FAM184A, RPS29, DHX9, RAB17, CACYBP, LAMTOR5, GPRC5C, ASAH1, FTSJ1, SH2B3, LPCAT1, GNAQ, HPSE, SPANXB1, RDH16, EEF1G, DET1, GBA3, RABGGTB, RPLP0, RHOA, CHIC2, MFF, AZGP1, TSPO, FZD6, CPEB3, SPATA20, OSTF1, DST, MIA2, CDC7, RPS13, SCO2, TMEM126B, RFX5, MAFF, HECTD3, SMAD4, RPS18, BNIP3L, RAB11FIP1, GJA4, PCNA, SOD2, VAPA, IQCB1, GCA, NECTIN2, RBM12, CYP39A1, TNFAIP8, CAMSAP1, KDM3B, CDH6, GNAO1, IPO5, PSPC1, PELO, CCT2, HNRNPM, DYNC1I2, RUNX1T1, RRP15, B4GALT5, ROCK1, LBR, IGF1, HSPA6, CLN5, NUP85, PRKD1, ALPP, SERPINF2, RIT1, MALL, RAPGEF5, PTPRE, PDIA6, MLN, GOLT1B, LHFPL2, HOOK1, NNT, RAP2C, MLXIPL

Column: MOL2-12-89-s002.xlsx-S10-Table_S10_Unique_overlaps_of_ChIP-seq_binding_regions_with_gene_proximal_promoters_in_various_gene_sets
Genes (626): RPS7, PRMT2, SLC17A4, SRR, BCLAF1, NOS2, RRAGD, RPS8, RIDA, NAP1L1, IPO13, SLC46A3, TSEN2, CYBA, POT1, GPD1, GYG1, VTN, TRIP12, SEH1L, PPARA, ATG4B, VPS26A, ITPRID2, TNPO1, RCN2, TBP, ATP5IF1, FGGY, ARG1, EIF4G2, DSE, BGN, SAA4, ASXL2, ABCA5, RPS24, RNF216, AIFM1, AKT1, SDS, OGDH, UBE2E3, TAPBP, ZFP36L2, NCKAP1, FERMT1, GJB1, ITPK1, IFIT3, RPS17, CTSC, MYO1B, ROR2, VRK2, BIRC3, PSMC1, IFT52, SEC23IP, TCP1, AGXT, ITIH1, EIF4B, MINPP1, F9, SUMO2, C9, ECHDC2, DUSP3, PSMD12, SINHCAF, PPWD1, SLC31A1, NFKBIA, CSNK1D, THOC7, RPS11, RBMX, ADAM10, MRE11, GSK3B, SLC15A1, NIP7, ADSS2, RPL23, MAP3K5, FRAS1, CYCS, CCDC6, ORM1, DVL3, FAH, KLK15, HSPD1, SUOX, NPM3, SEPHS2, TGFBR2, PLCL2, ADSL, BLZF1, RPL5, TSPAN5, ADNP, NCBP2, ANXA11, PDCD2, RPL41, FKBP10, PHACTR2, DDX21, RPAP3, PER3, EEF1G, DNAJC10, GSTA1, RPS3A, RPL6, CLP1, SEC61G, MTX2, G3BP2, PPP3CB, STARD8, PTGDR2, MRPL11, RPL35, NET1, TIMM23, CDK7, EEF1A1, YEATS4, RPS12, DPAGT1, ADD3, ACTG1, PLTP, RPL32, DBT, FXR1, ADD1, LIPT1, FBXO21, MRPS27, QTRT2, GMPS, METAP1, POLR2E, ASNSD1, TMT1A, DAO, CFB, MRS2, PHYH, ZNHIT6, CSNK2A1, LBR, AAAS, CYP3A43, YME1L1, PPA2, SLC38A3, ACACB, NFYB, ARF4, TMBIM6, LPCAT3, B3GALNT1, RPS29, TPRKB, MAP4K4, RPS28, TFR2, METTL5, EEF2, RPL12, RPL24, ERCC1, GRAP, RPS25, RPS23, RPL9, GSTA3, LIMS1, TTLL1, EEF1B2, PFKFB1, DYNC1I2, TBCD, RPL4, LRRC2, HAO2, NCAPH2, CS, IFNW1, HNRNPA1, CCT7, SACS, CEP43, SLC38A7, TOP2B, TRIM24, RAB26, G6PC1, FBXO3, GCSH, MOB1A, ILF3, GLRX3, ARNT, NUP37, PWP1, NDUFS2, BPHL, MAPK1, RPS6KA3, HAO1, PLEKHB1, GALR3, APOL3, CLNS1A, NFKBIB, RPL7A, FGB, EHD4, DLG5, NHP2, MAPK13, SF3B1, PPM1B, MMUT, SLC25A20, UFC1, G3BP1, RPL13A, DECR1, SLC6A2, TRIP10, B4GALT1, GTF3C3, SLC10A1, ALDOB, DDAH1, HAT1, CBFB, SEC11A, ZC3H15, ETNK1, DDX18, VPS13C, ATG4A, MNS1, RPLP0, LGR5, MORF4L1, SPTLC1, CFH, WDR12, KRT17, CAPN3, IMPDH2, PPP2R3C, TMEM185B, HSPA8, KIF2A, KHK, APOB, ITGB1BP1, IGBP1, SHQ1, RPL13, APEX1, CTNNB1, SMC3, TM4SF4, CYP20A1, HOXA6, FAU, AASDHPPT, ACSL1, RPL19, PRRG4, EMG1, MBD4, RBM3, RPL39, SETD1A, STMN1, RPL34, EIF3F, HSF2, KNG1, CLCN7, DHX9, MOB4, TFB2M, ACSL3, RPL17, DDX50, DHRS1, HMBS, HNRNPA0, SLC25A11, MARCKS, MID1, NUCLEOLIN, RNF38, NRP1, CLN3, CHORDC1, POLR2D, IDO1, TTC27, RPS20, ARID5B, FHL2, DUSP11, GNL3, ARAF, CLIP1, LAMP1, APOE, PHLDA1, SLK, DAPK2, SERPINC1, RELN, PTPN2, MOCS1, RSL24D1, IDH2, IFT81, RPL31, RPL35A, KARS1, DUSP22, PPFIBP1, TAF1D, HP, DNAJC12, APOC3, EPHX1, EIF3H, TMEM106C, PIPOX, ALDH7A1, GFOD2, NAGLU, MAD2L1BP, PAGE1, OAT, RPS14, RPSA, FKBP1A, ADORA2B, TRNAU1AP, SSBP3, FABP5, RPL30, DIO1, RPS4X, RPL23A, NME1-NME2, KIF1B, TMEM109, RPL37A, AHCYL1, MIA3, LPIN2, KIF5B, HRG, PLEKHB2, DIP2A, MTTP, LONP2, C1RL, ALCAM, GART, LMCD1, RPS18, RPS27, MTHFS, CKLF, EIF1B, MAGT1, KATNA1, TCEA2, MFAP2, IFT38, MTHFD2, ZMYND8, ELF1, HAGH, RPL36, LETMD1, EGFR, APOC2, RPL38, TMEM43, RAN, RNF44, NOLC1, RPL8, EPHA3, ALDH6A1, ACTL6A, DCAF6, RPLP2, PDE8A, PDE4D, RPL26, COPB2, FGA, GLP2R, CCT2, NDUFS7, RPL21, ROR1, DPH5, SERPINF1, NUP160, XPOT, AKR1D1, FH, RPS3, PRMT1, AZIN1, GABRA2, UGP2, RUVBL1, IFT57, MYC, RPL3, KCMF1, ABCA6, ALDH1A1, MINDY1, VPS54, SSB, STX7, LCMT1, TIMM9, RPL18A, TOX3, SNX5, ECD, RBM7, HDAC4, WDR1, TTPAL, RSL1D1, PIK3C2A, ARMC8, VRK3, MAPRE1, APOA4, JMJD1C, BCCIP, RPL27A, TF, PSMD6, ENOSF1, HDAC2, TTR, CKAP2, GKN1, XRCC5, GHR, IARS1, RPL28, RYK, ATF2, NFU1, SNU13, CD2AP, HNRNPK, NACA, KDM8, CAPN7, PUM3, LEF1, SCN9A, SLC39A6, CTTN, TANK, IGF1, DEPDC5, TIAL1, PDLIM1, LDLRAP1, TOMM20, MRPL3, ANKRD11, RBM12, UBXN1, ABCF2, RPL37, RPS13, RPS9, YAP1, PGM3, PTTG1IP, BUB3, RPS27A, ZNRD2, HNRNPH2, CDK8, GBA3, BCR, APBB3, ARPC3, RPL22, GREB1, EIF3L, ZBTB35, AGL, ENC1, RPS21, AACS, ACO1, MFF, RRP15, F8A1, NFIB, MSH3, HMGCS2, SYNCRIP, PEBP1, STARD7, SLC48A1, EVI2B, TUBB6, RPL7, NFIC, MYO18A, CLEC4M, MAP3K7, RPL15, CCT6A, ARL5A, PTPRG, RPS2, PXMP4, DHTKD1, RPS15A, ACADS, LITAF, BHMT2, RPS15, DHRS4, ENTPD5, RPS6, IFNGR2, KRT20, SDC4, CEBPB, SHMT1, PPA1, MTSS1, YWHAZ, WDR43, GPN1, CAPRIN1, RPL29, PGRMC1, HLX, CDC123, RPS10, REPS2, ANAPC1, PIGV, PON2, ACP1, IPO7, FSCN3, TRMT112, TTYH1, COA4, RPL27, TEX264, UBE2E1, COL5A3, RBMS1, BBS10, DYNLL1, WDR74, NEDD9, GJB5, MEST, PCNP, CDC14B, CPOX, ITGA2, CTSL, RANBP1, NSA2, ARID4B, USP34, PARVB, AMD1, RHOBTB1, BTF3, CSNK2A2, SCAF8, CLIC1, SGF29, ATP1B3, FAIM, CACYBP, ECI2, NDUFV2, DKK1, APOC1, SPSB1, BZW2, RPL18, MYF5, DDB1, ETNPPL, RPS5, THAP11, RPL10A, AQP8, RPL36A, MYH14, PUM1

Column: MOL2-12-89-s002.xlsx-S11-Table_S11_Literature_support_of_the_selected_genes_involved_in_endosome_functions
Genes (11): ANXA1, ANXA2, CD74, CHMP2B, TSG101, VPS28, VAMP3, CHMP1B, CHMP5, CAV1, LAMP2

Column: MOL2-12-89-s002.xlsx-S12-Table_S12_Common_differentially_expressed_genes_in_high_risk_RGC_prognostic_subgroups_in_both_PT_and_AT
Genes (142): RPLP0, RPL24, VPS26A, RPS5, RPL23A, RPS7, RPS15, RPS13, NUP37, RPS17, ATP1B3, ADAM10, CTNNB1, RBMX, RPS14, CCT2, RPL27A, RPL27, MAPK1, FAU, CS, RPL41, DBT, YWHAZ, MYC, RPS24, RPSA, NACA, RPS29, RPL19, EEF1B2, RPS27A, PDCD2, TCP1, RPS2, RPL34, ALDH7A1, RPL31, RPS18, MAPRE1, RPL37, CACYBP, RPL35A, RPL15, PEBP1, ITGB1BP1, RPL37A, SMC3, UBE2E1, NOLC1, RPL38, RPL22, SLC25A11, RPL3, SEC11A, RPL10A, RPL6, SLC25A20, GFOD2, BUB3, RPS11, RPL26, RPL8, ALDH6A1, RPS3A, CPOX, CCT7, NRP1, HNRNPA1, RPS21, RPS6, RPL30, IARS1, PPA1, ARPC3, CD2AP, FABP5, PPP3CB, RAN, RPL13A, TUBB6, RPL18A, RPS8, HAGH, RPL9, NUCLEOLIN, GYG1, RPL17, DYNLL1, HAO1, SUOX, UFC1, WDR1, PCNP, RPS12, NCKAP1, RBM7, GHR, PTTG1IP, GLRX3, AGXT, HSPA8, RPL23, MARCKS, RPL36, EEF1A1, ZNHIT6, RANBP1, RPS4X, EIF4G2, ECHDC2, SLK, RPL12, CLIC1, TNPO1, AKR1D1, RPL29, EEF1G, ILF3, RPL32, TMEM109, KATNA1, TRMT112, ADSS2, FKBP1A, HAO2, RPL7A, DHTKD1, SEH1L, ACSL1, MOB1A, RPS15A, EIF3H, RPS25, RPS9, RPS3, ARF4, ACTG1, CCT6A, CDC123, CTSC, STMN1

Column: MOL2-12-89-s002.xlsx-S13-Table_S13_Oligoprimers_used_for_QRT-PCR_validation_of_the_selected_genes
Genes (20): APOC3, RPL12, PIPOX, SLC10A1, CTNNB1, ENC1, GSTA1, RPS25, RPS4X, RPL9, LEF1, DKK1, RPL41, RPL31, DVL3, SHMT1, RPL26, RPS9, CSNK2A2, MYC
